Paper: PMC3918049
Gene lists read by software from the paper's tables and supplementary files (Rummagene). Names were converted to human gene symbols, whatever the organism studied; row order is not kept.

Column: jcmm0015-1941-SD2.doc-0-Supplemental_Table_1_The_most_promising_77_candidate_targeted_genes_for_miR-26b_were_predicted_by_TargetScan_PicTa_and_miRanda_2
Caption: The most promising 77 candidate targeted genes for miR-26b were predicted by TargetScan, PicTa and miRanda
Genes (77): ULK1, TNRC6A, NLK, MED13L, ATP11C, HAO1, MXI1, EPHA7, TRPC3, KPNA2, KCNQ4, ZFHX4, TET1, PRKCD, NAP1L5, TLK2, STRADB, NAMPT, PAK2, SOX17, UBR3, PNRC1, MAB21L1, SLC25A16, PHF3, TAF12, PDHX, CHFR, PTP4A1, CCN2, RANBP9, PALMD, HECTD3, CD200, PLP1, ZBTB18, ATOSB, ZNF462, OSBPL11, NRIP1, TMCC1, C9orf40, HOXA5, EPC2, JAG1, SENP5, SRP19, CREBBP, TOB1, COPS2, VLDLR, RBM24, PIM1, EZH2, SMAD1, UBE3A, UBE4B, ZNF385B, ARF1, PHTF2, NAA15, KCNJ2, TENT5C, ERLIN1, TTC13, FBXO11, PHF21A, RTN1, SLC25A20, ANKRD17, BHLHE40, CCNJ, FBXO28, HTR2A, SLC38A2, ZEB2, PFKFB3

Column: jcmm0015-1941-SD2.doc-0-Supplemental_Table_1_The_most_promising_77_candidate_targeted_genes_for_miR-26b_were_predicted_by_TargetScan_PicTa_and_miRanda_4
Caption: The most promising 77 candidate targeted genes for miR-26b were predicted by TargetScan, PicTa and miRanda
Genes (76): JAG1, KCNQ4, PTP4A1, PFKFB3, TOB1, VLDLR, TLK2, BHLHE40, TRPC3, ZEB2, CCN2, TNRC6A, SOX17, SLC25A20, NAP1L5, RTN1, PNRC1, C9orf40, UBR3, TAF12, COPS2, NRIP1, ATP11C, SENP5, SLC38A2, KCNJ2, CHFR, CREBBP, NAMPT, EPC2, ZNF385B, HAO1, PHF3, ARF1, ZBTB18, PHF21A, PDHX, FBXO11, ULK1, OSBPL11, PHTF2, MXI1, RANBP9, ZNF462, SMAD1, RBM24, MED13L, HTR2A, FBXO28, PALMD, ZFHX4, HOXA5, NAA15, KPNA2, PIM1, NLK, UBE3A, PAK2, PRKCD, HECTD3, TTC13, CCNJ, SLC25A16, STRADB, CD200, ATOSB, PLP1, TET1, ANKRD17, MAB21L1, UBE4B, TMCC1, TENT5C, EZH2, EPHA7, SRP19

Column: jcmm0015-1941-SD3.doc-0-TargetID
Caption: 583 differential genes with 2-fold or more changes in expression intensity between the LoVo and NCM460 cells group
Genes (482): MBD6, SOCS2, EREG, MGMT, TMEM98, HES2, DHX30, ARHGAP10, PPP1R14C, MST1, ARAP3, OCEL1, FOS, CYB561D2, FLOT2, ZNF586, MT1G, ARHGEF5, ZNF544, BCAT2, ITGA5, PLEKHO1, ATP6V0B, DHRS4, BRD2, RGS10, SDSL, SLC27A2, SPPL2A, AGA, DTWD1, CELSR2, TMEM158, FA2H, AMFR, CD68, PFKFB4, TMEM14C, HBA2, EPB41L5, MAN2A2, PYCR1, ABCB10, FGFBP1, PPM1M, FOXA1, NUDT18, EDC3, PDLIM1, NFIB, RPUSD3, INSIG1, TFF1, UGT1A1, SPON1, EGR1, KLF6, EML3, SLC8B1, DDHD2, HAND1, HDHD5, PHETA2, ATP6V1E1, BAIAP2L2, SLC25A1, MAMDC4, ZNF721, H1-10, PACSIN3, DCXR, CES2, PHYKPL, DSG3, FSTL3, PLEKHH1, DAPK1, HMGCS2, CFTR, CTDSP2, PAK6, OAT, SLC7A5, RPS9, GALNT11, JAG2, RABGGTB, RPP25, PGM1, POLRMT, ADM, SELENOS, IER3, MRPL2, CKMT1A, DRC4, IGF2BP3, ALDOC, HPSE, FBP1, AKR1B10, RPL23A, S100P, DHRS4L2, IL17RB, DPP7, KBTBD11, NHSL3, ICAM2, RPL29, UBE2L6, CAP2, RSL1D1, ANXA2, TESC, PSPH, MRPS27, MTMR4, RPL14, PLCB2, SRPX, RFNG, MTAP, MUTYH, RBPMS2, CDRT4, AP2A2, MSMO1, AHCYL2, F2R, NOXA1, CLDN23, NDUFAF1, STAT5A, CHFR, P3H2, CD44, TRIB3, TRABD, KRT4, CHSY1, NCOA7, KLF2, CYP11A1, SQOR, CKB, LGR5, PPP3CB, PROS1, POLR1H, SMAD4, LGTN, CRELD2, AKR1C3, TPST1, BTN3A2, EPHA1, KCTD14, GBE1, P2RX4, OPLAH, SPINK5, HSD17B2, PARVB, DDIT3, MCM3AP, EIF2S3, RAP1GAP, COQ2, CBX7, SERPINB5, ME2, PROCR, BTLA, CTSL, GFI1, RBCK1, LLGL1, SPSB1, CXADR, LARP6, SLC30A3, EIF1, ZIC2, GSTT1, FASN, GANAB, TYRO3, TAF15, DDIT4, LYSMD2, TKT, LZTR1, TNFRSF12A, MICB, CYB5D2, NKTR, AFMID, PHB2, CRACR2B, NARS1, RNF144A, RNF19B, KLHL22, EIF3D, SNUPN, CD55, SELENON, ADGRL1, PIGB, OXA1L, DKK1, MCOLN2, GALK1, TGFBR3, PCCB, GBP2, CCNI, DYM, ZP3, CCDC59, DNAJA4, TLN2, ZNF692, MTA2, NOB1, IL11RA, RTN4R, IMPDH2, NLRX1, TKFC, TAF12, FAM149A, DRAM2, SEC11A, HERC1, COL7A1, E2F7, SHMT2, IL27RA, ADAMTSL5, CYP2J2, PALLD, MTFMT, SELENOO, ID3, CDC34, DPH5, CYP2S1, TCIRG1, KLHL5, CSRNP1, LIN54, COCH, NQO2, ELP2, RAB6B, RPL10A, RPL17, XPO6, RPS23, RPL4, CRADD, BMP2, LTBR, RTL8A, RPS28, SLC6A8, CITED4, FKBP11, TNFRSF1A, HACD3, HES4, MSX1, SUCLG2, RALGDS, SNTA1, PCK2, TNNC1, KIFC2, MYL5, TAP1, DENND6B, SUPT4H1, CKAP4, WRAP73, HEXB, DELE1, FOXD2, FAM3D, RAB25, MAP3K6, RIMS3, CLDN2, DCTN2, MT1X, PHLDA3, ABHD11, ID1, HYAL3, RARRES1, MLXIPL, PCNT, CRTAP, FECH, PLCG2, THBS1, CSK, PARP3, DBNDD1, USP3, TM7SF2, PTP4A1, PLCD1, IRAK2, ARMC7, HTRA1, LMO4, PLAU, ACADS, CAV2, ZDHHC8, EIF3F, ACY1, TBC1D8, RCN1, TNS3, ADGRF1, MAD2L2, PCP4, SEMA4B, BHLHE41, RPL12, PLOD2, LMF2, SLC66A3, ARL2, EPDR1, STRADB, APRT, NFKBIA, MAP2K5, RIPOR1, KHNYN, IQGAP2, ATP6V1E2, MX1, PCBD1, ATP5F1A, RHOB, SLC16A10, JUND, COBLL1, SPOCK1, LSS, UGT1A6, LETMD1, MPRIP, TACC1, MBP, SAC3D1, CD151, MT1A, PAQR8, TRA2A, GAL, CYP27B1, RPL13A, ATP5F1D, SCAMP2, BST2, TUBAL3, ZNF581, VPS37D, SMPDL3B, REEP5, PHLDA2, CDC42EP1, EDN1, TENT5A, ST13, FOSL1, PMP22, EPM2AIP1, RAB3IL1, RMDN3, POMGNT1, SPINK1, IL33, LPXN, GCNT3, YPEL3, PPP3CC, RNF141, ATRIP, DUSP1, DUSP5, UBASH3B, GUK1, ABTB1, MOCOS, AQR, ACTA2, MSN, IRF8, PLAAT4, ALDH2, ZNF280D, YRDC, GADD45A, TMEM52, RNF167, PKN3, BSG, CEBPD, UST, SLC29A4, BCAS4, XYLT2, MXD4, ST6GALNAC6, EIF3L, NOS3, CYP1B1, SLC25A3, HDDC3, AKR1C4, NCKIPSD, PIEZO1, LIPG, DGCR2, CNN3, A4GALT, NIPSNAP1, PTH1R, ACSS2, ELMO3, TFAP2A, FAM20C, SLC7A7, BTG2, ALPP, TMEM101, ENO2, RNF135, DRAM1, FXYD3, FGF9, NFKBIZ, BAG1, RPLP1, BIN1, MOV10, TCF25, ADCK2, CA12, SLC25A23, NR4A2, SLC66A2, LY6E, C4BPB, GCAT, S100A14, UGT2B7, TNFSF9, FASTK, ASS1, BTG3, PHGDH, RPS4Y1, MTX3, ALPG, SMAD3, KRT13, IDH3A, MT1F, TTLL12, DENND5A, AFG2B, CDKN1A, CMBL, ADAM10
